Paper: PMC3413821
Gene lists read by software from the paper's tables and supplementary files (Rummagene). Names were converted to human gene symbols, whatever the organism studied; row order is not kept.

Column: 10549_2012_2051_MOESM1_ESM.doc-0-Gene
Caption: Supplementary material 1 (DOC 119 kb)
Genes (21): ADAM9, AURKA, BIRC5, CCND1, CCNE1, CDC6, CDH1, CPD, EGFR, EMSY, ERBB2, ESR1, FGFR1, IKBKB, MAPT, MED1, MTDH, MYC, PRDM14, TOP2A, TRAF4

Column: 10549_2012_2051_MOESM1_ESM.doc-2-Gene
Caption: Supplementary material 1 (DOC 119 kb)
Genes (5): CCND1, CCNE1, CDH1, ERBB2, ESR1

Column: 10549_2012_2051_MOESM1_ESM.doc-3-Gene
Caption: Supplementary material 1 (DOC 119 kb)
Genes (11): ANXA7, GLRA1, IDH3A, LPIN2, PLA2G6, RELN, RTN4, SLITRK3, TRPM3, VWF, ZMYM2

Column: 10549_2012_2051_MOESM1_ESM.doc-4-Gene
Caption: Supplementary material 1 (DOC 119 kb)
Genes (8): ANXA7, CASP2, IDH3A, LPIN2, PLA2G6, RTN4, TSPAN15, ZNF638
